Paper: PMC9977768
Source: Rummagene, which extracts columns of genes from supplementary tables. Genes are given as human symbols even where the study used another organism, and not in the table's order.

Column: 41416_2022_2114_MOESM13_ESM.xlsx-S3-Unnamed_1
Caption: HNPC showed a significant differential expression in 1849 genes (Heatmap, Fig. 1a and Table **S3**)  Supplementary Table-S3
Genes (1416): AASS ABAT ABCA5 ABCA8 ABCB1 ABCC4 ABCC5 ABCC9 ABHD13 ABHD17C ABHD2 ABTB3 ACACA ACAD8 ACADL ACADSB ACAT2 ACKR3 ACOX3 ACP2 ACP3 ACSL3 ACSL5 ACSM1 ACSM3 ACSS3 ACTG2 ACYP1 ADAM9 ADGRA3 ADGRF1 ADGRL1 ADGRL2 ADH1C ADHFE1 ADIRF ADM ADPGK ADPRM ADRA2C ADRB1 AFF3 AGA AGR2 AGR3 AGTRAP AK1 AKAP7 ALDH1A2 ALDH1A3 ALDH3A2 ALDH3B2 ALG13 ALG14 ALOX15B ALOX5 ALYREF AMD1 AMPD3 ANGPT1 ANK3 ANKH ANKRA2 ANKRD22 ANKRD37 ANLN ANO4 ANO5 ANO7 ANPEP ANTXR2 ANXA3 AOX1 AP3B1 APOC1 APOD APOE APOL3 AQP11 AR ARAP2 ARFGAP3 ARFIP2 ARHGAP11A ARHGAP11B ARHGAP12 ARHGAP28 ARHGAP29 ARHGEF26 ARHGEF35 ARHGEF37 ARHGEF38 ARID5B ARL15 ARMCX1 ARMCX2 ARSD ARSK ASAH1 ASAP1 ASB5 ASF1B ASNS ASPM ATAD1 ATAD2 ATG4C ATL1 ATOSA ATP11B ATP2C1 ATP8B1 ATP8B2 ATP8B4 ATXN1 AUH AURKA AZGP1 B3GALT2 BACE2 BBOF1 BBS4 BCAM BCAS1 BCHE BCL2L14 BCLAF3 BEND4 BEX4 BHLHA15 BHLHE40 BIRC3 BIRC5 BKGD BLNK BLOC1S6 BMP5 BMPR1A BMPR1B BNIP3L BRCA1 BRIP1 BTAF1 BTD BTG1 BTRC BUB1 C1RL C1orf115 C1orf116 C1orf21 C1orf210 C1orf74 C2orf72 C3orf70 C5orf63 C8orf88 C9orf152 C9orf72 CA5B CAB39L CACNA2D1 CACNB2 CACNB3 CACNG4 CADM2 CADM4 CADPS2 CAMK4 CANT1 CASP1 CASP7 CBLC CBX8 CCDC102B CCDC122 CCDC125 CCDC149 CCDC25 CCDC80 CCL18 CCNA2 CCNB1 CCNB2 CCNE2 CCNG2 CCR1 CCSAP CCSER1 CD177 CD2 CD2AP CD38 CD44 CD52 CD69 CD82 CD9 CD96 CDC14A CDC20 CDC25B CDC42SE2 CDC50B CDC6 CDCA4 CDCA8 CDH10 CDH5 CDK1 CDK6 CDKL1 CDKL5 CDKN3 CDNF CDO1 CDS1 CDYL2 CEACAM1 CECR2 CENPE CENPF CENPI CENPK CENPM CENPN CENPP CENPU CEP120 CEP15 CEP55 CERS6 CERT1 CFD CFTR CGNL1 CHAC2 CHD1 CHDH CHEK1 CHL1 CHN2 CHRDL1 CHRM1 CHRNA2 CHRNA4 CIB1 CIMAP3 CIP2A CKAP2L CKMT2 CKS1B CKS2 CLDN1 CLDN10 CLDN8 CLIC6 CLN5 CLUL1 CMAS CNKSR2 CNN1 CNTN3 CNTNAP2 COG3 COG5 COG6 COL1A1 COL1A2 COL4A1 COL4A2 COL5A2 COL6A3 COLEC12 COMMD10 COTL1 CPAMD8 CPB1 CPD CPE CPEB2 CPEB3 CPED1 CRACR2A CREB3L1 CREB3L4 CREB5 CREG1 CRIP2 CRISPLD2 CRPPA CRYBG3 CRYL1 CRYM CSGALNACT1 CST3 CTBS CTHRC1 CTSO CWH43 CXCL10 CXCL11 CXCL14 CXCL9 CYB561 CYBRD1 CYP1B1 CYP2U1 CYP39A1 CYP3A5 CYP4F11 CYP4V2 DAPK1 DBN1 DCBLD2 DCTN6 DDAH1 DDHD2 DDIAS DDX39A DDX3Y DENND4C DEPDC1 DEPDC1B DGAT2 DGKA DHCR24 DHDH DHFR DHRS7 DHX32 DIO2 DIP2A DIPK1A DIS3 DIXDC1 DLG2 DLGAP1 DLGAP5 DMRTA1 DMXL1 DNAH5 DNAJC10 DNAJC3 DNMBP DNMT1 DPP4 DPT DPY19L3 DPYS DPYSL2 DSC2 DSC3 DSG2 DTL DTWD2 DUSP1 DUSP16 DYNC2H1 DYNC2I2 EAF2 EDEM1 EDEM3 EDRF1 EEF1A2 EFCAB12 EFNB1 EFR3A EGF EHHADH EIF1AY EIF2AK4 ELAPOR1 ELL2 ELOVL2 ELOVL5 ELOVL6 ELOVL7 EMB EML5 EMP1 ENDOD1 ENOX1 ENPP1 ENPP4 ENTPD4 ENTPD5 ENTPD7 ENTREP1 EPB41L4A EPDR1 EPHX2 EPS15 ERAP1 ERAP2 ERBB3 ERBIN ERLEC1 ERLIN2 ESCO2 ESRRG ETHE1 EXOC6 EXTL2 EYA1 EYA4 EZH2 F2RL1 F3 F8 FAAH FABP3 FABP5 FAM110B FAM111A FAM111B FAM135A FAM13C FAM174B FAM177A1 FAM3B FAM3D FAS FBP1 FBXL3 FBXL4 FBXO25 FBXO36 FBXO5 FCER1A FCGR2A FECH FEV FGD4 FGF13 FGF2 FIGN FKBP10 FKBP1B FKBP5 FLRT3 FMN1 FMO4 FMO5 FMOD FN1 FNDC3A FOLR2 FOS FOXM1 FRK FRMD4B FSCN1 FUCA1 FYB2 FZD10 FZD3 FZD5 G3BP2 GABARAPL1 GABRG3 GABRP GADD45B GALC GALNT1 GALNT17 GALNT3 GALNT7 GAS1 GAS2L3 GCC2 GCNT1 GCNT2 GCSAML GDAP1 GDF15 GGTLC1 GHR GIN1 GINS1 GINS2 GJB1 GJC3 GK5 GLB1L2 GLB1L3 GLIPR2 GLMP GLRX GLRX2 GLUD1 GLUD2 GLYATL1 GMDS GMPR GNAL GNE GNPNAT1 GOLGA4 GOLGB1 GOLM2 GOLT1B GPC6 GPCPD1 GPI GPNMB GPR155 GPR160 GPR174 GPR176 GPR183 GPR63 GPRC5C GPSM2 GPT2 GPX3 GRAMD2B GREB1 GRPR GSAP GSR GSTM2 GSTO2 GSTT1 GUCY1A1 GZMK H1-2 H1-5 H2AC11 H2AC12 H2AC14 H2AC15 H2AC16 H2AC17 H2AC25 H2AX H2BC11 H2BC13 H2BC14 H2BC15 H2BC18 H2BC26 H2BC9 H3C1 H3C11 H3C12 H3C13 H3C2 H3C3 H3C7 H3C8 H4C1 H4C11 H4C13 H4C16 H4C2 H4C3 H4C6 H4C8 H4C9 HACD1 HACD4 HAPLN1 HASPIN HBA1 HBA2 HBB HBD HCAR1 HDHD2 HEATR5B HECTD2 HELLS HERC3 HERPUD1 HEXB HGD HGSNAT HID1 HILPDA HIP1 HIVEP1 HJURP HLA-C HLA-DMB HLA-DQA1 HLA-DRA HMG20B HMGB2 HMGCS2 HMMR HMOX1 HNMT HOMER2 HOOK1 HOOK3 HPN HPRT1 HS3ST1 HSD17B6 IDE IDH1 IDI1 IDO1 IGF1 IGF1R IGFBP3 IL1R1 IL20RA IL33 IL6ST IL7R INPP4B INTS10 IQGAP2 IQGAP3 IRS2 IRX4 ISYNA1 ITGA2 ITGA6 ITGAV ITGB8 ITPR2 JHY JPT1 JUNB KAT2B KCND3 KCNH8 KCNJ3 KCNK6 KCNMB1 KCNMB4 KCNN2 KCNN4 KCNQ2 KCTD1 KCTD9 KDELR3 KDM5D KIAA0232 KIAA1210 KIF11 KIF13B KIF14 KIF15 KIF16B KIF18A KIF20A KIF21A KIF23 KIF2C KIF4A KIF4B KIFC1 KL KLF4 KLHDC1 KLK1 KLK11 KLK2 KLK4 KLRB1 KNL1 KNTC1 KPNA2 KRT23 KRT5 L3MBTL3 LAMB1 LAMC2 LAPTM4B LAS1L LCN2 LCOR LCP1 LDAH LDLRAD3 LGALS3 LIFR LIPH LITAF LMBRD1 LMNB1 LMO7 LNPEP LONRF1 LPAR1 LPAR3 LPAR6 LPCAT1 LPCAT3 LPIN1 LRIG1 LRMDA LRRC28 LRRC63 LRRC8B LRRIQ1 LSAMP LTF LUZP2 LY6E LYSMD3 LYZ MAD2L1 MAFB MAGEH1 MAGI2 MALT1 MAN2A1 MAOB MAP1B MAPK10 MAPK6 MARCHF5 MARVELD3 MBOAT2 MCEE MCM10 MCM2 MCM3 MCM4 MCM6 MCM7 MCPH1 MCTP2 MDFIC ME3 MEIS2 MELK MERTK METTL9 MGAT4A MGP MIA3 MICA MICU3 MID2 MIER3 MIGA1 MINDY1 MINPP1 MIS12 MKI67 MKLN1 MKX MLLT3 MLYCD MME MMP7 MND1 MOCS2 MPC2 MPDU1 MPP7 MPPED2 MPV17L MPZL2 MPZL3 MSMB MSR1 MT1E MT1F MT1G MT1H MT1HL1 MT1M MT1X MT2A MT3 MTBP MTMR10 MTMR6 MTMR9 MTOR MTUS1 MUC3A MYBL2 MYBPC1 MYH11 MYLK MYO5B MYO5C MYO9A MYSM1 N4BP2 NAAA NANS NAT1 NCAM2 NCAPD3 NCAPG NCAPG2 NCAPH NCEH1 NCOA4 NDC80 NDFIP2 NDST4 NEDD4 NEDD4L NEDD9 NEIL3 NEK2 NEK3 NEO1 NETO2 NEXMIF NEXN NFE2L3 NHLRC2 NIBAN1 NIN NIPAL2 NLGN1 NME5 NOL3 NOSTRIN NOX4 NPR3 NPY NPY4R NR4A1 NR4A2 NR4A3 NRG4 NRP1 NRP2 NSUN7 NT5C2 NT5DC1 NTM NTN4 NUCB2 NUDT10 NUDT12 NUF2 NUSAP1 NWD1 OAT OGN OIP5 OLFM4 OLFML2B OMA1 OMD OR51E1 OR51E2 OR51F2 OR51T1 ORM2 OSBPL9 OSMR OVGP1 P2RY1 PABPC1L2A PABPC1L2B PABPC5 PACSIN3 PAGE4 PAK1IP1 PALMD PALS1 PAN3 PARM1 PARP11 PARPBP PBK PCCA PCDH1 PCDHB10 PCDHB2 PCDHB8 PCGF5 PCM1 PCMTD1 PCNA PCP4 PCSK5 PCTP PDE11A PDE3B PDE4B PDE4D PDE8B PDLIM5 PDZRN4 PEBP4 PEX10 PEX13 PGC PGM3 PGM5 PGP PGPEP1 PHACTR2 PHAF1 PHKB PHLDA1 PI15 PIBF1 PID1 PIERCE2 PIGK PIGN PIGR PIKFYVE PITPNC1 PJA2 PKM PKP1 PLA2G2A PLA2G4A PLA2G4F PLA2R1 PLAAT4 PLCB4 PLEKHH1 PLEKHS1 PLK1 PLK4 PLN PLOD2 PLP1 PLPP1 PLPP5 PLTP PM20D2 PMEPA1 PNMA1 POLB POLD4 POLI POLR1F POPDC1 POPDC3 POTEB POTED POTEG POTEH POTEM PPIP5K2 PPM1H PPM1K PPP1R1B PRC1 PRDM8 PRIM2 PRKAA2 PRKAR2B PRKCH PRKDC PRKN PRR11 PRRX1 PRSS8 PRUNE2 PRXL2A PSD3 PSTPIP2 PTEN PTER PTGDS PTGS2 PTN PTP4A3 PTPN13 PTPRC PTPRK PTPRM PTPRN2 PTTG1 PURA PUS10 PYCR3 PYGO1 PYROXD1 QDPR QSOX1 RAB11FIP1 RAB23 RAB27A RAB27B RAB39A RAB3B RAB3IP RAB6C RABEP1 RACGAP1 RAI14 RALB RALGAPA2 RANBP1 RAP1GAP RAP2B RAPGEF4 RARB RARRES1 RASD1 RASEF RASSF6 RB1 RBL2 RBM47 RDH11 RELCH REPS2 RERG RERGL RFC2 RFC4 RFK RFPL2 RGS1 RGS10 RGS4 RGS7BP RHOBTB1 RHOBTB3 RHPN2 RIC3 RLN1 RMI2 RNASE1 RNASEH2A RNF125 RNF141 RNF144B RNF180 RNF217 RNF34 RNFT2 RNLS RORA RORC RPL22L1 RPP25 RPS27L RPS4Y1 RPS4Y2 RPS6KA3 RPS6KC1 RPS7 RRAGD RRAS RRM2 RSPH3 RTN1 RWDD2A SACK1B SACK1D SAMD1 SAMD5 SANBR SAR1B SARAF SAT2 SATB1 SATB2 SBSPON SC5D SCAMP1 SCAND3 SCARB2 SCGB1A1 SCIN SCN7A SCP2 SCRG1 SDC1 SDC2 SEC11C SEC24A SEC62 SEL1L SEL1L3 SELE SELENOP SELENOS SEMA3C SEMA4G SEMA6A SENP7 SERHL2 SERINC2 SERINC5 SERPINA11 SERPINA3 SERPINB6 SERPINE2 SERPINH1 SERPINI1 SERTM2 SETD9 SFN SFRP1 SFT2D1 SFTPA1 SFTPA2 SFXN2 SGMS1 SGMS2 SGO1 SGO2 SGPP1 SH3BGRL SH3BGRL2 SH3BP4 SH3RF2 SHISA6 SHLD2 SHMT2 SHPRH SHROOM3 SIAE SIDT2 SIK1 SKA1 SKA3 SKIC3 SKP2 SLC10A5 SLC12A2 SLC15A2 SLC16A14 SLC16A9 SLC17A5 SLC18A2 SLC1A1 SLC1A5 SLC22A23 SLC22A3 SLC22A4 SLC22A5 SLC23A1 SLC25A19 SLC25A20 SLC25A27 SLC25A30 SLC25A40 SLC25A42 SLC26A2 SLC26A4 SLC26A5 SLC2A10 SLC2A12 SLC2A3 SLC30A4 SLC30A5 SLC30A7 SLC35A3 SLC35F2 SLC38A11 SLC39A10 SLC39A6 SLC39A8 SLC43A1 SLC44A3 SLC4A4 SLC5A1 SLC66A3 SLC6A14 SLC7A2 SLC9A2 SLC9A7 SLC9A9 SLIT2 SLIT3 SLK SMC4 SMIM14 SMIM22 SMIM31 SMOC2 SMPDL3B SMS SNAP23 SNCA SNRPD1 SNX2 SNX22 SNX25 SOAT1 SOCS2 SOD2 SORBS1 SORBS2 SORD SOX9 SP100 SPAG5 SPARC SPARCL1 SPART SPC25 SPCS3 SPDEF SPDL1 SPINDOC SPINK5 SPOCK1 SPON2 SPRY1 SQOR SRD5A2 SREK1IP1 SSPN SSR1 ST3GAL1 ST3GAL6 ST6GAL1 ST6GALNAC1 ST6GALNAC5 ST8SIA6 STAM2 STARD4 STAT6 STC2 STEAP4 STK17B STK32C STK39 STX19 STX2 STXBP5L STXBP6 STYK1 SUCLG2 SULT2B1 SVIP SWT1 SYAP1 SYNM SYNPO2 SYTL1 SYTL4 TACC1 TACC3 TACSTD2 TAGLN TAOK3 TAPBPL TBC1D30 TBC1D4 TBC1D8B TBXAS1 TCEA3 TCIM TCTN2 TCTN3 TES TESK2 TFF3 THAP6 THBS2 THBS4 THSD4 THY1 THYN1 TICRR TIFA TK1 TLR5 TM2D2 TM4SF1 TM9SF2 TM9SF3 TMC5 TMEM117 TMEM125 TMEM150C TMEM154 TMEM176A TMEM178A TMEM220 TMEM232 TMEM268 TMEM37 TMEM63A TMEM79 TMEM87A TMEM87B TMPO TMPRSS2 TMSB10 TMSB15A TMSB15B TMTC4 TMX3 TNFAIP3 TNFAIP8 TNFRSF14 TNFRSF19 TNFSF10 TNFSF15 TNKS2 TNPO2 TOM1L1 TOP2A TP63 TPD52L1 TPMT TPX2 TRIM2 TRIM29 TRIM36 TRIM38 TRIM5 TRIP13 TRPC4 TRPM4 TRPM8 TRPV6 TSC22D1 TSEN54 TSPAN1 TSPAN2 TSPAN6 TSPAN8 TTC17 TTC38 TTC39A TTC39C TTK TUBA1A TUBA1B TUBA1C TUSC3 TUT7 TVP23B TXNDC11 TXNDC15 TXNDC16 TYMS UAP1 UBE2C UBE2G1 UBE2J1 UBE2Q2 UBE2T UBL3 UBR1 UFL1 UMAD1 UNC5D UNG UQCC6 USP33 USP53 USP54 USP9Y UST UTY VAMP2 VAMP4 VCAN VEGFA VGLL3 VIM VIPR1 VPS36 VPS54 VSIG2 VSNL1 WDHD1 WDR5 WDR76 WFDC2 WIPI1 WLS WNK4 WRN XBP1 XRCC2 YIPF1 ZBTB38 ZBTB4 ZC3H6 ZCCHC9 ZDBF2 ZDHHC16 ZDHHC2 ZEB1 ZFP36 ZFX ZFY ZMAT1 ZMYM2 ZNF185 ZNF214 ZNF22 ZNF24 ZNF33A ZNF33B ZNF350 ZNF367 ZNF385D ZNF432 ZNF518A ZNF532 ZNF577 ZNF613 ZNF614 ZNF615 ZNF649 ZNF652 ZNF655 ZNF662 ZNF697 ZNF724 ZNF813 ZNF827 ZNF875 ZWINT

Column: 41416_2022_2114_MOESM13_ESM.xlsx-S3-Unnamed_12
Caption: HNPC showed a significant differential expression in 1849 genes (Heatmap, Fig. 1a and Table **S3**)  Supplementary Table-S3
Genes (1213): AASS ABAT ABCA5 ABCA8 ABCB1 ABCC4 ABCC5 ABCC9 ABHD13 ABHD17C ABHD2 ACACA ACAD8 ACADL ACADSB ACAT2 ACKR3 ACP2 ACP3 ACSL3 ACSL5 ACSM1 ACSM3 ACSS3 ACTG2 ACYP1 ADGRF1 ADGRL1 ADGRL2 ADH1C ADHFE1 ADIRF ADM ADPGK ADPRM ADRA2C ADRB1 AFF3 AGA AGR2 AGR3 AGTRAP AKAP7 ALDH1A2 ALDH1A3 ALDH3B2 ALG13 ALG14 ALOX15B ALOX5 ALYREF AMD1 AMPD3 ANGPT1 ANK3 ANKH ANKRA2 ANKRD22 ANKRD37 ANLN ANO4 ANO5 ANO7 ANTXR2 ANXA3 AOX1 APOC1 APOD APOE APOL3 AQP11 AR ARAP2 ARFGAP3 ARFIP2 ARHGAP11A ARHGAP29 ARHGEF26 ARHGEF35 ARHGEF37 ARHGEF38 ARL15 ARMCX1 ARMCX2 ARSD ARSK ASAH1 ASAP1 ASF1B ASNS ASPM ATAD1 ATAD2 ATG4C ATL1 ATOSA ATP11B ATP2C1 ATP8B1 ATP8B2 ATP8B4 ATXN1 AURKA AZGP1 B3GALT2 BBOF1 BBS4 BCAM BCAS1 BCL2L14 BCLAF3 BEND4 BEX4 BHLHA15 BHLHE40 BIRC3 BIRC5 BKGD BLNK BLOC1S6 BMPR1A BMPR1B BNIP3L BRCA1 BRIP1 BTAF1 BTD BTG1 BTRC BUB1 C1RL C1orf115 C1orf21 C1orf210 C1orf74 C2orf72 C3orf70 C5orf63 C9orf152 C9orf72 CA5B CAB39L CACNB2 CACNG4 CADM2 CADM4 CADPS2 CAMK4 CANT1 CASP1 CASP7 CBLC CBX8 CCDC102B CCDC122 CCDC125 CCDC149 CCDC25 CCL18 CCNA2 CCNB1 CCNB2 CCNE2 CCNG2 CCR1 CCSAP CCSER1 CD177 CD2 CD38 CD44 CD52 CD69 CDC14A CDC20 CDC25B CDC42SE2 CDC50B CDC6 CDCA4 CDCA8 CDH10 CDH5 CDK1 CDKL5 CDNF CDO1 CDYL2 CEACAM1 CENPF CENPI CENPK CENPM CENPN CENPP CENPU CEP120 CEP15 CEP55 CERS6 CERT1 CFD CFTR CGNL1 CHAC2 CHD1 CHDH CHEK1 CHL1 CHRDL1 CHRM1 CIB1 CIMAP3 CIP2A CKAP2L CKMT2 CKS1B CKS2 CLDN1 CLDN10 CLDN8 CLN5 CMAS CNKSR2 CNN1 CNTN3 COG6 COL1A2 COL3A1 COL4A2 COL5A2 COL6A3 COMMD10 COTL1 CPAMD8 CPB1 CPD CPE CPEB3 CPED1 CRACR2A CREB3L1 CREB3L4 CREB5 CREG1 CRIP2 CRISPLD2 CRPPA CRYBG3 CRYL1 CRYM CSGALNACT1 CST3 CTBS CTHRC1 CTSO CWH43 CXCL10 CXCL11 CXCL14 CXCL9 CYB561 CYBRD1 CYP1B1 CYP2U1 CYP4F11 CYP4V2 DAPK1 DBN1 DCBLD2 DCTN6 DDIAS DDX3Y DENND4C DEPDC1 DEPDC1B DGAT2 DHCR24 DHDH DHFR DHRS7 DHX32 DIO2 DIP2A DIPK1A DIS3 DIXDC1 DLG2 DLGAP5 DMRTA1 DMXL1 DNAH5 DNAJC10 DNMBP DNMT1 DPP4 DPT DPY19L3 DPYS DPYSL2 DSC2 DSC3 DSG2 DTL DTWD2 DUSP1 DUSP16 DYNC2I2 EAF2 EDEM1 EDEM3 EDRF1 EEF1A2 EFCAB12 EFNB1 EFR3A EIF1AY ELAPOR1 ELL2 ELOVL5 ELOVL6 EMB EMP1 ENDOD1 ENOX1 ENPP1 ENPP4 ENTPD4 ENTPD5 ENTPD7 ENTREP1 EPDR1 EPHX2 EPS15 ERAP1 ERAP2 ERBB3 ERBIN ERLEC1 ERLIN2 ESCO2 ESRRG ETHE1 EXOC6 EXTL2 EYA1 EYA4 EZH2 F2RL1 F3 F8 FAAH FABP3 FABP5 FAM110B FAM111A FAM111B FAM135A FAM174B FAM177A1 FAM3B FAM3D FAS FBP1 FBXO25 FBXO36 FBXO5 FCER1A FCGR2A FEV FGD4 FGF13 FGF2 FIGN FKBP10 FKBP1B FKBP5 FLRT3 FMN1 FMO4 FMO5 FMOD FN1 FNDC3A FOLR2 FOS FOXM1 FRK FSCN1 FUCA1 FYB2 FZD10 FZD3 FZD5 G3BP2 GABRP GADD45B GALNT1 GALNT17 GALNT3 GALNT7 GAS1 GAS2L3 GCNT1 GCNT2 GCSAML GDAP1 GDF15 GHR GIN1 GINS1 GINS2 GJB1 GJC3 GK5 GLB1L2 GLIPR2 GLMP GLRX GLRX2 GLUD1 GLUD2 GLYATL1 GNAL GNE GOLGA4 GOLGB1 GOLM2 GOLT1B GPC6 GPCPD1 GPNMB GPR155 GPR160 GPR174 GPR176 GPR183 GPSM2 GPX3 GRAMD2B GREB1 GRPR GSAP GSR GSTM2 GSTO2 GZMK H1-2 H1-5 H2AC11 H2AC12 H2AC14 H2AC15 H2AC16 H2AC17 H2AC25 H2AX H2BC11 H2BC13 H2BC14 H2BC15 H2BC18 H2BC26 H2BC6 H2BC9 H3C1 H3C11 H3C12 H3C13 H3C7 H3C8 H4C1 H4C11 H4C13 H4C16 H4C2 H4C3 H4C6 H4C8 H4C9 HACD1 HACD4 HAPLN1 HASPIN HBA1 HBA2 HBB HBD HCAR1 HDHD2 HEATR5B HELLS HERC3 HERPUD1 HEXB HID1 HILPDA HIP1 HIVEP1 HJURP HLA-C HLA-DMB HLA-DQA1 HLA-DRA HMG20B HMGB2 HMGCS2 HMMR HMOX1 HOOK1 HOOK3 HPN HPRT1 HS3ST1 HSD17B6 IDE IDH1 IDI1 IDO1 IGF1 IGF1R IGFBP3 IL1R1 IL20RA IL33 IL6ST INPP4B INTS10 IQGAP2 IQGAP3 IRS2 IRX4 ISYNA1 ITGA2 ITGAV ITGB8 ITPR2 JHY JPT1 JUNB KAT2B KCND3 KCNH8 KCNJ3 KCNK6 KCNMB1 KCNMB4 KCNN2 KCNN4 KCNQ2 KCTD9 KDELR3 KDM5D KIAA0232 KIAA1210 KIF11 KIF14 KIF18A KIF20A KIF21A KIF2C KIF4A KIF4B KIFC1 KLF4 KLHDC1 KLK1 KLK11 KLK2 KLK4 KLRB1 KNL1 KPNA2 KRT5 LAMB1 LAMC2 LAPTM4B LAS1L LCN2 LCP1 LDAH LDLRAD3 LGALS3 LIFR LITAF LMBRD1 LMNB1 LMO7 LNPEP LONRF1 LPAR1 LPAR3 LPAR6 LPCAT1 LPCAT3 LPIN1 LRIG1 LRMDA LRRC28 LRRC8B LSAMP LTF LUZP2 LY6E LYZ MAD2L1 MAFB MAGEH1 MAGI2 MALT1 MAOB MAP1B MAPK6 MARCHF5 MARVELD3 MBOAT2 MCEE MCM10 MCM2 MCM3 MCM4 MCM6 MCPH1 MCTP2 MDFIC MEIS2 MELK METTL9 MGAT4A MGP MIA3 MICA MICU3 MID2 MIER3 MIGA1 MINDY1 MIS12 MKI67 MKLN1 MKX MLLT3 MLYCD MME MMP7 MND1 MOCS2 MPC2 MPP7 MPPED2 MPV17L MPZL2 MPZL3 MSMB MSR1 MT1E MT1F MT1G MT1H MT1HL1 MT1M MT1X MT2A MT3 MTBP MTMR10 MTMR6 MTMR9 MTOR MYBL2 MYH11 MYLK MYO5B MYO5C MYO9A N4BP2 NANS NAT1 NCAM2 NCAPD3 NCAPG NCAPG2 NCAPH NCEH1 NCOA4 NDC80 NDST4 NEDD4 NEDD9 NEIL3 NEK2 NEK3 NEO1 NETO2 NEXMIF NEXN NFE2L3 NHLRC2 NIN NIPAL2 NLGN1 NME5 NOSTRIN NOX4 NPR3 NPY NRG4 NSUN7 NT5C2 NT5DC1 NTM NTN4 NUCB2 NUDT10 NUDT12 NUF2 NUSAP1 NWD1 OAT OGN OIP5 OLFM4 OLFML2B OMA1 OMD OR51E1 OR51E2 OR51F2 OR51T1 ORM2 OSMR OVGP1 P2RY1 PABPC1L2A PABPC1L2B PABPC5 PACSIN3 PAGE4 PAK1IP1 PALMD PALS1 PAN3 PARM1 PARPBP PBK PCDH1 PCDHB10 PCDHB2 PCDHB8 PCGF5 PCM1 PCMTD1 PCNA PCP4 PCTP PDE11A PDE3B PDE4B PDE8B PDZRN4 PEBP4 PEX10 PEX13 PGC PGM3 PGM5 PGPEP1 PHACTR2 PHAF1 PHLDA1 PI15 PIBF1 PID1 PIERCE2 PIGK PIGN PIGR PIKFYVE PITPNC1 PJA2 PKP1 PLA2G2A PLA2G4A PLA2G4F PLAAT4 PLEKHS1 PLK1 PLN PLOD2 PLP1 PLPP1 PLPP5 PLTP PM20D2 PMEPA1 PNMA1 POLB POLD4 POLI POLR1F POPDC1 POPDC3 POTEB POTED POTEG POTEH POTEM PPIP5K2 PPM1H PPM1K PPP1R1B PRC1 PRIM2 PRKAA2 PRKAR2B PRKCH PRKDC PRR11 PRRX1 PRSS8 PSD3 PTEN PTER PTGDS PTGS2 PTN PTP4A3 PTPRC PTTG1 PURA PUS10 PYCR3 PYGO1 PYROXD1 QDPR QSOX1 RAB11FIP1 RAB23 RAB27A RAB27B RAB39A RAB3B RAB3IP RAB6C RABEP1 RACGAP1 RAI14 RALB RALGAPA2 RANBP1 RAP1GAP RAP2B RAPGEF4 RARB RASD1 RASEF RASSF6 RB1 RBL2 RBM47 RDH11 RELCH REPS2 RERG RERGL RFC2 RFC4 RFK RFPL2 RGS1 RGS10 RGS4 RGS7BP RHOBTB3 RHPN2 RIC3 RMI2 RNASE1 RNASEH2A RNF125 RNF141 RNF144B RNF180 RNF217 RNF34 RNFT2 RNLS RORA RPL22L1 RPP25 RPS27L RPS4Y1 RPS4Y2 RPS6KA3 RPS6KC1 RPS7 RRAGD RRAS RRM2 RSPH3 RWDD2A SAMD1 SAMD5 SANBR SAR1B SARAF SAT2 SATB1 SATB2 SBSPON SC5D SCAMP1 SCAND3 SCARB2 SCGB1A1 SCIN SCP2 SCRG1 SDC1 SDC2 SEC11C SEC24A SEL1L SEL1L3 SELE SELENOP SELENOS SEMA3C SEMA6A SENP7 SEPTIN6 SERHL2 SERINC2 SERINC5 SERPINA11 SERPINA3 SERPINE2 SERPINH1 SERTM2 SETD9 SFN SFRP1 SFT2D1 SFTPA1 SFTPA2 SGMS1 SGMS2 SGO1 SGO2 SGPP1 SH3BGRL SH3RF2 SHISA6 SHLD2 SHMT2 SHPRH SHROOM3 SIAE SIDT2 SIK1 SKA1 SKA3 SKIC3 SKP2 SLC10A5 SLC12A2 SLC15A2 SLC16A14 SLC16A9 SLC18A2 SLC22A23 SLC22A3 SLC22A4 SLC22A5 SLC23A1 SLC25A19 SLC25A20 SLC25A27 SLC25A40 SLC25A42 SLC26A2 SLC26A4 SLC26A5 SLC2A3 SLC30A4 SLC30A7 SLC35A3 SLC35F2 SLC38A11 SLC39A6 SLC39A8 SLC43A1 SLC44A3 SLC4A4 SLC5A1 SLC66A3 SLC6A14 SLC7A2 SLC9A2 SLC9A7 SLC9A9 SLIT3 SLK SMIM14 SMIM31 SMOC2 SMPDL3B SMS SNAP23 SNRPD1 SNX2 SNX22 SOAT1 SORBS2 SORD SOX9 SP100 SPAG5 SPARC SPARCL1 SPC25 SPCS3 SPDEF SPDL1 SPINDOC SPINK5 SPOCK1 SPON2 SQOR SRD5A2 SREK1IP1 SSPN SSR1 ST3GAL1 ST3GAL6 ST6GAL1 ST6GALNAC1 ST6GALNAC5 ST8SIA6 STAM2 STARD4 STAT6 STC2 STEAP4 STK32C STK39 STX19 STX2 STYK1 SUCLG2 SULT2B1 SVIP SWT1 SYAP1 SYNM SYNPO2 SYTL1 SYTL4 TACC1 TACSTD2 TAGLN TAOK3 TAPBPL TBC1D4 TBC1D8B TCEA3 TCIM TCTN2 TCTN3 TES TESK2 TFF3 THAP6 THBS2 THSD4 THY1 THYN1 TICRR TIFA TK1 TLR5 TM2D2 TM9SF2 TM9SF3 TMC5 TMEM117 TMEM125 TMEM150C TMEM154 TMEM176A TMEM178A TMEM220 TMEM232 TMEM268 TMEM37 TMEM63A TMEM79 TMEM87A TMEM87B TMPO TMSB10 TMSB15A TMSB15B TMTC4 TMX3 TNFAIP3 TNFAIP8 TNFRSF19 TNFSF10 TNFSF15 TNKS2 TNPO2 TOM1L1 TOP2A TP63 TRIM29 TRIM36 TRIM5 TRIP13 TRPC4 TRPM4 TRPM8 TRPV6 TSC22D1 TSEN54 TSPAN1 TSPAN2 TSPAN6 TSPAN8 TTC17 TTC38 TTC39C TUBA1A TUBA1B TUBA1C TUSC3 TUT7 TVP23B TXNDC11 TXNDC15 TYMS UAP1 UBE2C UBE2G1 UBE2J1 UBE2Q2 UBE2T UBL3 UBR1 UFL1 UMAD1 UNC5D UNG UQCC6 USP33 USP54 USP9Y UST UTY VAMP4 VCAN VEGFA VGLL3 VIM VIPR1 VPS36 VPS54 VSIG2 VSNL1 WASHC2A WDHD1 WDR5 WDR76 WFDC2 WIPI1 WLS WNK4 XBP1 XRCC2 YIPF1 ZBTB4 ZC3H6 ZCCHC9 ZDBF2 ZDHHC16 ZDHHC2 ZEB1 ZFP36 ZFX ZFY ZMYM2 ZNF185 ZNF22 ZNF24 ZNF33A ZNF33B ZNF350 ZNF385D ZNF432 ZNF518A ZNF532 ZNF577 ZNF613 ZNF614 ZNF615 ZNF649 ZNF652 ZNF655 ZNF662 ZNF724 ZNF813 ZNF827 ZNF875

Column: 41416_2022_2114_MOESM15_ESM.xlsx-S5-Supplementary_Table_5_List_of_genes_associated_with_NEPC_signature_Beltran_et_al_2016
Caption: lines represent mean and 95% confidence interval, respectively. See also Supplementary Tables S4 and **S5**  Supplementary Table-S5
Genes (29): ASXL3 AURKA BRINP1 CAND2 CARMIL3 DNMT1 ETV5 EZH2 GNAO1 GPX2 JAKMIP2 KCNB2 KCND2 KIAA0408 MAP10 MTCL3 MYCN NRSN1 PCSK1 PROX1 RGS7 SCG3 SEC11C SEM1 SEZ6 ST8SIA3 SVOP SYT11 TRIM9

Column: 41416_2022_2114_MOESM16_ESM.xlsx-S6-Unnamed_4
Caption: pathway (GO:0022008) in Mondor dataset CRPC compared to HNPC samples. See also Supplementary Table **S6**  Supplementary Table-S6
Genes (37): ADM APOE ASAP1 ASPM AURKA BCHE BMP5 CCSAP CDC20 CDK1 CTHRC1 DBN1 DHFR DNMT1 DPYSL2 EFNB1 EZH2 FN1 HMGB2 HPRT1 LAMB1 MAP1B NLGN1 NRP1 NRP2 NTM PHLDA1 RACGAP1 SDC2 SERPINE2 SLIT3 SPINK5 THY1 VCAN VIM WDR5 XRCC2

Column: 41416_2022_2114_MOESM14_ESM.xlsx-S4-Supplementary_Table_4_List_of_genes_associated_with_AR_signaling_Hieronymus_et_al_2006
Caption: and solid lines represent mean and 95% confidence interval, respectively. See also Supplementary Tables **S4**  Supplementary Table-S4
Genes (27): ABCC4 ACSL3 ADAM7 CD200 CENPN EAF2 ELL2 FKBP5 FOLH1 GLRA2 GNMT HERC3 KLK2 KLK3 MAF MAN1A1 MAPRE2 MED28 MPHOSPH9 NKX3-1 NNMT PIP4K2B PMEPA1 PTGER4 TMPRSS2 TNK1 ZBTB10
